Gene lists read by software from the paper's tables and supplementary files (Rummagene). Names were converted to human gene symbols, whatever the organism studied; row order is not kept.

Genes (2469): FAM117B, SCUBE1, MICALL1, RBM15, CYB5R2, LRRN1, PER1, FOXF2, MCC, FLNA, RASD2, PCDH7, DTNA, ASPN, CORO1C, ACTG2, ZSCAN18, OGN, GFPT2, GSTM4, DDR2, ARL4C, NLGN1, KCNAB1, ATP8A1, ACOT11, RPL39, WIPF3, HYCC1, DNAJC18, ZMPSTE24, EVC2, CD207, IP6K3, GUCY1A1, FAT3, SCPEP1, HNRNPR, BNC2, CCT8, KCNK5, RNF32, IL4R, ADAT2, CDKN1A, SMOC2, RGS2, GPR173, CCNG1, MOCOS, PIK3CD, NAALAD2, SAMHD1, GMDS, ALDH1L2, HSPA12B, AP1AR, CHRDL1, ATP6V1G1, PMM2, ASB5, VCL, HOXB13, HSPB7, CYP3A5, RBL1, SPINT1, GLI2, EDNRA, BTF3L4, ABCC3, DAB2IP, CAP2, INSYN1, KCNK3, EOGT, EPB41L5, DACT3, HRC, CLMP, EFHC2, LYVE1, MELTF, SPARCL1, TAGAP, DDIT4L, OPTN, KDM1B, MRC2, PLAC9, BLVRB, COL16A1, STEAP1, PRSS23, CENPO, SIM2, ADGRD1, LINGO1, PLXNA2, TGFB1I1, NLRP1, ATP6AP1, BTN2A1, AHDC1, MS4A8, TCF7L1, MAL2, FAM161B, CYBA, IER3, CCDC136, SULF2, CALHM2, MKRN1, ARL10, SLC7A1, RGS10, WFS1, PHLDA3, FLRT3, MYL6, ECRG4, STOX2, KRT18, METTL9, OCLN, GNAZ, ADGRA2, CD81, ENTREP1, FAM91A1, INPP5D, NCSTN, GK5, CDIP1, C11orf96, STK36, CRIM1, EDNRB, EIF2AK1, DSE, PLA2G2A, RGL2, ETNK2, ACSM3, ZNF660, NDP, AJUBA, DCN, TRPV6, MANF, RGS17, PAPLN, HMGXB4, PPARGC1A, LDAH, ALDH3B2, SPATA6, GPC6, SPRED1, CDH2, ITPK1, SLC25A6, SYNE3, NACA, BCL9, ZNF154, CDK19, FOLH1, CSF1, TXNL4A, UCK2, RBFOX3, IMPDH2, TTLL12, STON2, PDK2, RPL3, SLC39A9, SLC7A11, ARK2C, CERK, KIFC3, POU2AF1, ARHGAP18, FHOD3, SLC6A6, CPSF3, AQP1, STARD8, SLC16A3, INTS8, NUMBL, PDK4, HNRNPAB, LGR6, FBXL8, CASQ2, EBF1, TMEM178A, WWP2, RPS24, GALNT7, OGDHL, CPT1C, COL6A3, GNE, MICU2, GGA2, MYORG, FHL1, FZD7, GTF3C1, KNSTRN, INKA2, PRAC1, NTRK3, EYA4, PIK3R1, ESRP2, ELF4, EIF4B, VWA5A, SEC61G, EPHA7, REPS2, SLC12A4, FAM13B, HLA-DPA1, PDIA5, PHF14, FYN, UBA7, SHMT2, HDLBP, PPIA, FBXO30, BTG3, GNG2, SHLD2, MIOS, RAP1GAP2, CHGB, MBP, NARS2, CNNM3, ALDH1A3, AMACR, MPZL1, SLC30A5, SYNGR1, TMEM178B, CTSK, RPS15, KSR1, ASB2, SLC35F5, DUSP19, WSCD2, DPT, SYNPO2, GALNT13, TOMM20, PRNP, FGFR1, SMIM22, FOXC1, ADCY5, CD276, FNBP1, NHS, ABCG1, TMEM87A, TRIB1, AMPD3, PLA2G12A, FCHSD2, MARVELD2, ITGA3, DUOX1, CEP83, GNB5, SDK1, SYNPO, P4HA2, GNG7, CES1, HLA-DPB1, HECTD4, PLSCR4, YPEL1, ARMCX4, MED12L, ANTXR2, CNN2, CXADR, TOX3, ACTN1, PRKCB, TUBB6, ADGRV1, NOTCH4, KCNJ11, GNAO1, CPNE2, SELENOI, PEAK1, SEPTIN3, SSR2, GPX3, BMERB1, PDLIM1, ATP6V0E2, MYH11, ITGA8, CELF2, CBX6, IFITM3, GALNS, ITGA9, NOLC1, C7, GPRC5B, PKP1, ST14, RAB9B, OTUB2, ADGRL3, CSPG4, HOXD13, KRT14, VPS26B, SERPINB5, LRRIQ1, PAIP2B, ZNF33B, UGDH, MKX, SH3RF1, ZNF540, KRT5, RBPMS2, CCDC80, CHD1L, CDC42EP4, ARHGEF38, FGFR2, SYT9, RRAS, STK39, NCEH1, CHLSN, CYP4B1, PIAS2, MAP1A, PRIMA1, ZNF562, ACSS3, CALM3, NT5DC2, AKAP19, ZCCHC24, RPL7A, CA12, SEMA3B, CD2AP, PDGFC, ASPH, RPL36, STAT5B, MAML2, CPNE5, RPLP0, MYO6, CFD, MBNL2, COL4A5, POLR2H, CD74, PPP1R1B, SLC41A1, MYOM1, OBSCN, FBXL2, ZNF711, ANKRD16, ANO4, WIF1, HK2, KRT15, SLC4A3, ZNF3, PTPRZ1, SPIRE2, TP53INP1, NMI, ZFAND4, MKI67, PFKFB2, VSTM2L, CEP68, BRI3BP, PEG3, ATP7B, DCTN3, SLC8A1, RAB25, ARRB1, PARM1, IFNGR2, TMEM138, SYT11, GLIS1, WFDC2, IGFBP3, SYPL2, ALG8, NAB1, DDB2, INSIG1, GTF3C6, TMEM132B, RNF157, TP53INP2, NTN4, PLA2G7, GABRE, HIPK3, PLS3, RASSF2, CLDN3, AHCY, NT5C, GPR160, TIPARP, HPN, ETV5, BMP5, CCDC107, MYEF2, ALDH1A2, SERINC5, HDHD5, HNRNPL, PLAG1, CREB3L1, EFNA5, ZMAT3, SLC30A7, MEX3D, DENR, CNN3, EMB, MT1X, EFHD1, PAICS, TIMP1, PNKP, STAT5A, NRG1, APOBEC3D, MYBL1, CYTH3, MOB3C, KCNN3, TEAD1, CASKIN2, DST, TRAF4, EGFLAM, BMPER, SLC25A13, C4orf33, CD59, NPM1, RASL12, MAP2K6, TTYH2, ZFP36L1, SMPD3, PPM1H, GREM2, PRELID3B, RALGAPA2, ITM2A, SMIM10, BAZ1A, NFXL1, INF2, SPOCK1, WDR3, BARX2, KCNT2, ICA1L, PPP1R18, MCTP2, LRCH2, LMNA, LMBR1, ATRNL1, PRRC1, S100A9, RHOBTB2, KANK2, SCRN1, ARL6IP1, CXCL14, ARL15, ZNF260, TOR1B, MYO10, NRM, CALD1, WDR1, NEDD4L, XBP1, PBX1, GLIS2, ANO6, NKX3-1, PDP1, DSC2, TBX4, SYNGR2, ZBTB18, PHOSPHO2, PLA2G4A, HLF, ZNF875, DNAJB4, WSB2, ZNF146, TRAF5, SAPCD2, DGLUCY, LGALS1, PPP1R9A, MARS2, YAP1, EZH1, RPL14, ITSN1, PDIA4, PHF1, KANSL1L, PCTP, FMN1, AMMECR1, CLU, PSD3, MYOF, ARFIP2, HDAC1, RHPN2, PENK, ABR, LRRK2, IARS2, SLC5A8, SLC25A21, NTNG2, TLR2, SLC26A2, USF3, CTNND2, RPL6, SLC27A3, SORBS1, KIF9, GPX2, BCL11B, SEMA6D, BACH2, ENTPD5, ADAM9, ATP1B2, USP3, TANC2, KLHL14, LAPTM4A, TBC1D30, LRPPRC, PSME4, DIP2B, PRDM6, ARHGEF2, PCDH18, GGCT, HIPK2, HSPB8, BCL7C, ELOVL5, NSF, ANKRD28, PTRHD1, MAP1B, ADAMTS1, JAG2, DPYSL2, CMIP, LRBA, EMILIN1, NAB2, LETMD1, PGM3, ACSL3, KLHL5, TMBIM1, JAK1, DPAGT1, ZNF516, DKK3, LRRC59, UBE2J1, KRT23, SMTN, PPP1R12A, IRX2, FARP2, KIAA1958, SEC23B, COL7A1, PPP1R3C, L3MBTL4, CBX3, SOX7, LUZP2, RGS9, TMEM47, ZNF605, PDE5A, DUSP18, SEMA6A, DMXL2, TMED3, OLFML2A, KLF8, GJB2, SLC43A1, TRIM27, EMP3, MFN2, ETS2, DOK4, PCDHGB1, BACE1, RPL37, SLC25A4, CSRNP3, NSUN2, KCNH8, SERPINB1, ISCU, FAXDC2, SNX7, SERPINA5, ISYNA1, FMO4, EDIL3, KLHL29, TSPYL2, NAALADL2, TSHZ3, FRZB, ZFP69B, CX3CL1, MALL, MYC, CSRP1, COL4A3, UNC5B, DNM3, LDB3, SIN3B, SEC16A, FZD1, IQGAP2, RTTN, TMED4, TJP1, RPS6KA1, CAAP1, DNAH14, ERG, TM9SF3, KIF16B, PYCARD, GNL1, LRP4, ESRP1, RBMS3, NFATC4, TCF21, GALNT3, MAP3K9, SWSAP1, MPP3, PGM5, ADRA1A, ZEB1, RANBP2, HMG20A, ONECUT2, RPS4Y1, PTPRJ, FAM222B, IRAK3, ALAD, CRACR2B, DZIP1, NPR2, EMCN, RFK, UAP1, XAF1, KCTD3, FZD8, CAPG, DLC1, PDGFRA, PTGDS, G0S2, MYSM1, RFLNB, EML2, GPX8, AGTR1, ZFP36L2, ENTPD3, RBFOX2, C17orf67, PGF, CLIC4, SLITRK6, CAV2, SEMA3A, BTG1, CMTM6, TPM2, IFRD2, LUM, OLFML3, REXO2, RSPH1, RPL23, ACTB, ABCG2, NID1, ADCY2, MBNL1, POMGNT2, GNMT, PRKG2, ZNF253, SNAI2, OGT, EHD1, NAA35, TOP2A, SLC25A10, ERGIC1, PALLD, CCDC69, MCCC2, PAK1, PPP1R14A, PEX7, SERBP1, CAVIN2, CDC50B, SEC61A1, TPSAB1, STAT4, TRIM33, CDH1, ARHGEF17, GEM, GSTM3, FRMPD3, PPA1, RPL12, OLFML1, COL4A2, GAS1, ADAMTS4, CRTC3, MSN, NONO, SFRP4, QSOX1, HNF1B, LGALS3BP, RCC1, AKR1B1, CES2, ASRGL1, TAF6, ZNF469, TRIM29, LARP4B, ADCYAP1R1, EPN3, SACK1H, TAOK3, NBL1, MOB3B, TMEM135, SLC14A1, RBMS1, RPL4, JPH2, NOTCH1, ITGA2, CNRIP1, CLIP4, ADCY9, VPS13A, SMG5, SLC38A5, CYS1, ANG, SERPING1, TRHDE, PKD2, HACD4, AFF2, RAB37, NBPF1, COL9A1, CREB3L4, PPM1F, FAT4, KCNQ5, FGD6, PGAM1, NES, UBFD1, LIMS1, SIX4, NOB1, MYRIP, PMP22, FAIM2, PPAT, RHPN1, FILIP1L, PHAF1, NAV2, OSTC, PBXIP1, MAPKBP1, EPHA2, OR51E1, SGCA, POLB, PARVA, NINJ1, ARHGAP12, BOC, MARCHF8, PRR16, FNDC5, GAS6, OSR2, ACACB, FBXO31, TARBP1, SLC35A3, SLC25A15, CDC42SE1, GJC1, NPTN, GALNT17, ZNF614, ZDHHC9, AKR1C3, PLPP3, DOP1A, EHD2, MGST3, PDE1C, COL4A4, KDELR2, IRX4, ICA1, TBX5, WWC1, PCOLCE2, PNMA1, SCN5A, TMEM26, AOX1, GFOD2, DDAH1, MAOB, TMEM33, HSP90B1, SPRY2, ALDH3A2, PLIN4, NFASC, ID1, PHACTR2, SPTLC3, GAB3, MUC2, SLC12A8, PSAT1, KLF12, VLDLR, CCK, PDXDC1, DDX21, TMEM237, P3H3, CKM, TMEM273, PNPO, BBX, KCNG1, DLX1, TFE3, CTTNBP2, ACSS1, ERC1, ZBTB24, SHROOM4, PRKG1, ATP2B4, FAT1, GRAMD4, VGLL3, YWHAQ, POU2AF3, COL6A1, RBMS2, PGAP1, RASSF7, INMT, RIMS4, EML4, TRNT1, KDM4B, TMEM109, MAN1A1, CPNE7, PLEKHA7, MLPH, RASA3, ST6GALNAC4, FAM120A, GYPC, PHF8, FAM171A1, JAZF1, SUV39H2, KY, C2orf72, YBEY, LIX1L, DAB1, TUT7, MYO7A, LAMA4, AGFG2, RAB11A, FMO2, LOX, HECTD2, RPL13A, ENTR1, FOXP1, PLPP1, RPL18A, YES1, RPN2, DTWD2, RNF39, HECW1, EYA1, AHR, CIAO2A, MCAM, GAS7, TRIM36, PPP1R1A, ZNF506, ZBTB4, RPLP2, RTL8C, MRPL17, RPL23A, AKR1A1, IFI27L2, SPEG, TUBA1A, GATC, CLDN11, SPIN4, STARD9, CDS2, FBXO25, ZNF550, PCDH9, FLRT2, TOM1L1, LARGE1, SLC35E1, TRNP1, PLCD1, AFMID, PAQR6, MAP3K20, TCP1, POPDC2, SH3BGRL, OGFRL1, DAAM2, SLC24A3, NEK6, ZDHHC18, IL16, DECR2, CHRD, RAMP2, LRRC8B, SHE, CGN, MAGI2, MAPRE2, MMP28, ACSM1, PAFAH1B3, QSOX2, CPVL, RUSC2, SMOC1, IL32, ANXA2, TRIP6, NYNRIN, RAVER2, TMEM97, KCTD14, MDGA1, NIPAL3, VSTM4, GPX7, PRRT2, SRPRB, TMEM184A, CHST3, TTC28, PAPPA, TMEFF2, PTPN14, CUX2, CYBRD1, EIF4E3, DCAF6, PHYHIPL, RHOB, AQP3, SRL, FSTL3, DNASE2B, RAB34, COPB2, SERPINF1, PRPSAP1, SEMA3E, TMT1A, FCGRT, TACR2, CS, TAMALIN, RAC2, ADGRL2, GPD1L, RAB3D, ZNF233, SEC14L6, CPQ, RABGGTB, EFEMP1, STK38, TMEM200B, LTBP3, SLC37A1, MAML3, KCNJ3, SBK1, PODN, GDI2, GATA5, COL13A1, NINL, ZNF217, EMID1, ATP1B1, FAM234B, LSR, ERBB3, CLCN3, RERE, RIMKLA, SOCS1, ATP2C1, NUDT9, FOSL2, LAD1, FLI1, CCSER2, ZNF121, LHFPL2, DPYS, PYCR1, ZNF24, DUOX2, KLHL13, H2BC12, C12orf75, MOSPD3, CXCL13, PTGER2, ACBD5, NWD1, SMARCC1, ELAPOR1, ROCK2, CHML, CEP85L, SIPA1L3, SPSB1, CGREF1, PLLP, ERVMER34-1, DTX4, SAMD5, CNN1, FERMT2, SLC25A39, MVB12B, SPECC1, FER, SLFN13, PTPRU, RGL1, DES, MPZL2, CYSTM1, STRN, ITGA5, CPNE4, NLGN2, PTPRN2, RIMS3, TMC5, CBX7, TM7SF3, IQGAP1, MASP1, AHNAK2, ABCC4, ACVRL1, CDKN1C, GDF15, COLGALT2, FARP1, LEF1, NUP210, PDE3B, TBL2, YWHAE, CAMK1G, TRPM4, S1PR2, SEC23A, PPFIBP2, EZH2, ZNF655, KCNJ8, HSD17B4, ZYX, FAM162B, SH3PXD2B, FAM53C, FIZ1, GGT7, PLEKHH2, SOX4, SH3YL1, USP6NL, RPL8, AFDN, GOLGA4, RAD23B, MYO1E, TNS1, CPPED1, GBP2, C16orf89, COL2A1, BHMT2, COX5A, LFNG, STT3A, GLDN, ALDH18A1, AFAP1L2, KCNH2, CPA3, CCND1, TLK1, LMAN1, EBF2, TSPAN4, SNPH, TMEM167A, GOLPH3, CCBE1, MAST4, MAP7, RBPMS, PIP5K1C, CECR2, ACKR3, SCARB2, TC2N, SFXN3, ARMH4, ROBO1, SVIP, AVL9, TCEAL2, ENC1, GSN, POLR3E, UNC5C, ANKDD1A, LRRFIP1, MEF2C, RPL7L1, CCNG2, GABRB3, PLEKHO1, TMSB15A, GATA3, CHST9, PDLIM4, ARHGAP28, NEXN, CRYL1, FASN, F10, SLMAP, THSD7B, SLC16A7, GPKOW, CAPRIN1, MAPK6, IGFBP6, TCEAL4, PTGIS, EVA1C, SEMA3D, GJB1, CYP27A1, WASF3, LMOD1, MARVELD1, HSPB6, RUNX1T1, SERP1, NEFH, GUSB, CNOT6, ANKRD35, S100A16, ARHGAP23, PXDN, NAALADL1, ZNF615, APBB1, MYL9, GSTP1, SLC13A3, RYR1, NEK7, ZNF628, RAB23, PNMA8A, SRPRA, FRRS1L, SLIT3, FGF2, CLIP2, SLC10A7, FZD5, MME, MXRA7, ANKEF1, LMBRD1, STK26, ZSCAN16, ACSF2, NRK, ZNF616, CEMIP2, TENT5B, BRSK2, GANAB, MAZ, ZNF75D, FBLN2, TLE1, NRG2, ADSS1, LYPLA1, FAM107A, TMEM100, CHST2, ROBO2, SLC25A5, PGR, PPIB, MAPK3, SSBP2, NUCB2, ACTC1, ZNF664, SPART, TTC6, EIF2AK4, CAMK1D, SLCO3A1, WNT4, PALD1, RPL18, SMAD3, PLCL1, LAYN, LYNX1, PCDHGA5, TRERF1, TNFAIP2, NIPSNAP3B, GCNT1, VIT, RRM2, PSRC1, SLC39A6, HNRNPA1, IFIT5, FAM81A, AGR3, TIMP2, POU5F1B, HMGCLL1, DCUN1D4, LTAP1, HLTF, NLN, MLC1, MSRB2, RHOJ, SYTL4, ANGPTL2, COL28A1, PABPC1, TMLHE, GNPNAT1, TMEM268, APEX1, DAPK1, FGF10, FBXO27, TUB, ZNF841, GSTM5, NPY, TRIM59, ZNF577, IGF2R, ACACA, RAP1GAP, ADAM33, SMARCD2, COL27A1, JCAD, ARHGEF26, SLC35E2B, GPC1, PKN1, C8orf88, DDOST, HIF3A, CFL2, LRATD2, PUDP, NRN1, AFF1, TAGLN, TBC1D1, CNR1, ZNF419, RASGRF2, COL9A2, TPD52, PCSK6, PAGE4, KATNAL1, PTEN, LMO4, MLEC, GALNT6, KCNMA1, PUS7, MAPT, RIPOR2, CD248, CCDC138, TPM1, TENM3, ZC3H12A, ITGA6, EXT1, RAI2, ZNF853, USP33, CYGB, SPOCK3, PLP2, ULK3, FBLIM1, LDHB, MMP16, ECI2, PABPC1L2B, ZNF814, TMC4, TMEM71, VCAM1, EMILIN3, COX16, MPPED2, GHR, APLF, TXN, GRAMD1A, PCDHGA7, FBLN1, ADGRB3, DHCR24, RBP1, CERS2, RAB31, ARVCF, ANXA6, SAMD1, SLC38A11, SEMA5A, KCNMB1, LDLRAD3, PLD1, ANK2, HEPH, SYAP1, OVOL1, ZFTA, ZNF667, CARD6, CHKA, NDRG2, NRXN3, DTD2, NFE2L1, PRDM11, PDZRN4, PRR15L, ADGRG6, NSUN7, ARHGAP29, BDH2, TRPC1, SSTR2, IFI16, SATB2, PTN, NPY4R, EEF2K, SRF, SRD5A2, BTK, DPYSL3, ARFGEF3, IGSF1, SRSF6, SLC33A1, MSRB3, ID3, RAB30, PDE4A, QKI, PACC1, PAK3, ANO1, GPM6B, CCNB1, COL6A2, BCAM, GNB2, PRMT2, PHF12, ENTPD1, YIPF1, PDE1B, RXRA, NETO2, KANK4, ZNRF2, ADSL, S1PR1, ACSL4, WNT2, RSL1D1, RFFL, ANXA5, KCNE3, STAC3, OAZ3, TSPAN1, CALCOCO1, DNAJC10, SCARA5, PRDM8, PLN, P4HB, FGFR4, NUDT10, PPM1E, YWHAH, C9orf152, CAMK2G, COMP, EPB41, BCLAF3, UGGT1, BEX4, PHF19, GPER1, CLVS2, PER3, HHIPL1, ADRA1D, LPAR6, MICU3, SBSPON, CTSB, ORC5, ECPAS, LCLAT1, NID2, CRISP3, USP2, SH3PXD2A, PABPC4, DNAH5, RACK1, DGKD, TEX2, ACTA2, ZNF536, HLCS, OR51E2, RPL19, HVCN1, PEG10, SLC2A4, GATA6, NKAIN1, GNAL, MTSS2, TRPC4, ZNF737, PLA1A, APMAP, GIPC3, ITGA1, BACH1, TMEM181, NFATC2, ANO5, TENT5C, NEK5, CTSW, SIX1, TMEM158, F2R, GLI3, ACER3, APOL6, HAAO, NDNF, FOXQ1, GCNT4, BMPR1B, RPRM, CLIP3, LRRC7, GPR153, NOS1, RPS8, FBP1, STAC, CNTFR, RGS7BP, PELI3, CENPN, PNMA2, PLCD4, GRIN3A, VPS54, PLCL2, HBEGF, TMEM45B, LCAT, LDHA, MYOCD, C1R, PGAP6, FMOD, FBLN5, RCC2, CCDC3, PPP1R12B, SAMD13, PITX1, HACD2, ZNF626, KCNN2, KCNS3, RNF43, TRPS1, HTRA1, STUM, LPIN1, SFTPA2, S100A4, PRPH2, PPP3CA, MTSS1, DUSP3, PLEKHS1, SLFN11, TMEM116, RECK, SMPDL3B, SLC47A1, KNDC1, ZNF587, ARHGAP20, PYGM, THSD4, TBX2, CRYAB, ACP1, SEL1L, TLN1, SERPINE2, CTIF, COL17A1, NCMAP, STX19, ITPR2, TALDO1, SLC25A37, MANEAL, TVP23A, PREX2, TET3, HOXA13, TSLP, CBLC, PRDM5, FAM174B, RAB11FIP1, SLC44A4, ADAMTSL4, ENTPD6, TFDP1, TNFRSF1B, PIEZO1, ARF6, ADCY6, MYLK, HSPA8, PKIG, LSAMP, EFEMP2, FAT2, ACAA2, ADRB1, PDE7B, EIF2A, LARP1, FNIP2, NET1, BIN1, COPZ2, CSGALNACT1, SMCO4, LPAR1, RAB12, SSX2IP, WDR43, EPAS1, JPH4, DNAJC15, PDLIM7, STARD5, EIF4EBP1, ARMCX1, WNK2, BEND5, SAMD4A, SP100, ARHGAP25, SEZ6L2, ARSD, WWTR1, ARHGAP9, GPR132, PDIA6, SELENOM, SLC43A3, CYB5R3, MATN2, MRPL3, COXFA4L3, YPEL2, ZNF587B, RAB17, SYNC, CAB39L, RGS22, SSPN, HSD11B1, NMUR1, UTRN, TMEM144, EPCAM, RPL22L1, LARS1, GTF2I, PRICKLE2, MTX2, SIRPA, LGALS3, APCDD1, ASXL3, ASPA, LAMB3, MRAS, TCF19, FBXO2, SYDE1, GOLM1, MAPK7, SEL1L3, CHN1, PWWP2B, CPD, EDEM3, ESRRG, SAMD9, PLEKHO2, KLHL42, NPEPPS, FAM222A, PSIP1, FKBP7, AKAP12, TAF1D, FNBP1L, OSR1, MAP6, EDN3, B3GNT9, COBLL1, CBR4, KIAA0513, HOMER2, MICAL2, CAV1, NXPE3, NME4, NDN, GALNT1, CCT2, MYL6B, BST2, AOPEP, PIEZO2, MYOM2, EPHA3, EIF3D, IGF2, WIPF1, NALF2, SLC6A14, KCNIP3, BTN3A2, FHL5, TMEM87B, LRRC17, PRKCA, RPL37A, GPRASP1, DMD, IARS1, RASEF, ITGB8, IFFO1, HPS1, AADAT, LLGL2, ARHGEF40, FRMD6, MB, CCDC112, E2F5, TEF, RGN, B4GALNT1, MPC2, STOM, LAPTM4B, CBFB, ATXN7L3B, FOXA1, IMPA2, TGFBR2, TNFAIP3, SLC2A9, RARB, AMT, VXN, FAM221A, CLDN8, TRIM35, RNF180, HLA-DMB, MFAP4, TESMIN, B3GALT2, TMTC4, SERINC1, COL4A6, RPS18, RNF122, PCDH10, DENND11, FGL2, MRPL42, LPCAT3, SAMD9L, CCDC88A, BMP1, CMPK1, SIK3, AXL, ADCY3, MYO5C, TP63, GMCL1, SLC20A2, RAB11FIP4, VSIR, CPA6, VDAC1, DDI2, TRO, GSTM2, F5, DHTKD1, SLC9A7, HOXC6, FMO5, C1S, XPOT, LCORL, LMO3, S100A6, TMEM35A, EFS, CCT6A, TNIK, TRIM3, ST8SIA1, MX1, NCOA7, TAGLN2, ANGPT1, PEX10, ZNF22, DARS2, HSD17B11, PTGS1, LTBP4, CLDN12, NR2F1, HEBP2, TMTC2, DPYD, ALCAM, DUOXA1, RPSA, APOBEC3G, FAM227A, NEIL1, ANKRD13A, TBL1X, H2AC25, E2F3, PLEKHA2, TLCD1, LZTS3, ERN1, VAV3, CCL4, GFPT1, COQ8B, IVD, C16orf54, TGFBR3, RPL28, THOC2, STAP2, PLAU, GASK1A, RFTN1, FABP3, FOXO1, SGCB, CD82, SLC16A14, KLHDC1, TMEM43, RPS7, SLC35F6, ADAM22, MCF2L, ADIPOR1, CFH, CRISPLD2, RECQL, STEAP4, GCNT2, KITLG, CAVIN1, SMG6, SECISBP2L, CPXM1, USP11, MR1, ECM1, ECM2, MEX3A, RND3, CLCA2, SHANK2, AGPAT3, PRSS8, SRP72, CCN5, FGF7, MTARC1, SDC3, FAS, MAP7D3, FAM229B, ZNF350, CRTAP, NR3C1, RBM38, LYST, MVP, GMNN, HOXD10, C3orf70, B4GALT6, EEF2, SV2A, TTC3, FBXO17, HID1, IRAG1, ZNF792, ANGPTL1, DOP1B, H2BC15, ADAMTS15, S1PR3, DCAF7, PTPN3, EIF3I, SMYD3, FGD5, CAPZB, STARD4, KIF26B, FRK, CD99L2, FLNC, SCARA3, HSPD1, NFYB, ABCC9, PTAFR, PPP1R14B, MAF, PGRMC1, HADHB, IL6ST, SPG21, HS2ST1, IL33, GRK5, GNAI1, RTL5, BIK, FEZ1, C1QTNF1, VILL, ARHGAP8, SORCS2, DMPK, RBM47, ZNF532, VIM, STIL, KCNB1, IL17RE, GLIS3, ZNF229, PDIA3, CCT5, STX6, KCNC2, FBXL7, CTSO, APOL1, DUS1L, KANK1, GCDH, TMED2, GFUS, RNF112, PHKA1, SV2C, TBC1D2B, PTGR2, MDH2, PIKFYVE, ZNF595, ARHGEF6, EPHB1, DAPK3, ITPKC, JAM3, RARG, PDPN, GJA1, GBP1, TRIM22, CERS4, IGF2BP2, DYSF, FRYL, TENM1, ZNF697, LIMS2, GCFC2, ITPR3, OLA1, CSRP2, SLC27A4, IFI44L, FZD4, CAMKK2, TOR1AIP1, INTS5, TWSG1, DIP2A, RCAN2, TIMCC, ARHGEF9, IER5, TSPAN13, CORO6, FYCO1, SNX21, MYADM, TMEM37, KIF13B, GLYATL1, SEH1L, CDC42EP3, EFNB1, SYNJ2, ACP3, SVIL, HFE, MBOAT2, MMP14, PLEKHH1, TNS4, MAP7D1, SPARC, IGFBP4, G3BP2, EPB41L2, MSANTD4, SCN7A, ADAMTS10, ATOSA, NT5E, SLC18A2, EPB41L3, MAMDC2, HBB, DNAJB5, LPP, SLC2A5, ZDHHC14, ADGRF5, OSBPL6, BTBD19, FILIP1, MMP2, PRF1, SPON1, TRIB3, NCALD, CANX, RORC, TLCD4, ADD3, CCND2, IRX5, KIAA1549, NAP1L5, NEURL1B, FOCAD, KIAA1614, BYSL, PIGM, NCKAP5L, ITGA7, THEMIS, PTP4A3, KLHL23, C14orf132, RCBTB2, PRKAR2B, NELL2, NCKAP1L, EPS8, PTPRT, ZMYND8, EIF2S3, ARHGAP1, HNRNPF, LARP1B, NECTIN3, TACC1, HK1, ATP5MC2, ATP11A, NME1, RBBP7, SLC16A2, ARAP3, PHLDB1, NOL4L, BEND4, NLGN3, EIF2AK3, CPAMD8, ACVR2B, CCT3, UPP1, LRRC1, CPED1, FOXF1, SACK1B, SRCIN1, NCS1, ZNF483, ATP8A2, MAL, HMCN2, SLC22A17, SMAD7, MEIS1, WFDC1, DSTN, AOC3, IQANK1, TP53, ACOX2, COQ4, COX7A1, SNCG, HSPA9, H2BC5, PEA15, NACC2, APOBEC3C, ACSL5, CCDC178, SYT17, QPRT, STK32A, GNAI2, ZKSCAN1, GPR161, SYNM, WDR47, NFIL3, VSNL1, PRTFDC1, ZEB2, CACNA1C, MGST2, MAN1B1, CHRM3, HYOU1, NRDC, MTURN, ITGB4, KIAA1755, ARFGAP3, IL11RA, GOLPH3L, HIGD1A, SMARCD3, EXOSC5, ADH1B, ECT2, EHBP1L1, HOOK1, MYB, BMAL2, ADAMTS5, STXBP5L, WWOX, RIPK2, KIAA0319L, FXYD6, NR3C2, RPS2, MSMB, CD40, RALGAPB, WDR91, GFRA1, INAVA, MARCKSL1, BTN3A1, SYNJ2BP, TRPM8, LRP11, NECTIN2, SORBS3, UBE2QL1, JAK2, CCDC125, GUF1, CHD9, SNX22, SLC30A9, DENND2B, PATZ1, FLVCR1, EPB41L4B, TTC38, SLC6A16, CACNA1D, STK33, GPM6A, XYLB, CCDC6, ALDH2, TMEM123, LRRN3, POLD2, PHGDH, CCDC7, MPP2, MTHFD2L, TNS2, ITM2C, RARA, PCDHGA4, ABO, RGS12, ENO3, ZDHHC21, TTC7A, PRELP, TTC39A, SCUBE3, FAM43A, ME1, RORA, SNRPF, GGT1, STAMBPL1, MSL1, MAP1LC3B, ATP1A2, WARS2, RHOQ, PLCD3, TSPAN18, ATP11B, CACHD1, PM20D2, HS3ST3A1, SCAND3, KDM7A, ST3GAL1, EML6, SRPK1, KLK4, TMEM45A, DGKH, BCOR, COPG1, CD34, CNTN1, DENND2A, CDIN1, PPM1L, RPS6KC1, PCGF3, TGFB2, GRHL2, SFMBT2, CERCAM, CELSR3, UTP15, C1QTNF7, CSF1R, NRP2, MCUR1, ARHGAP32, EIF4EBP2, TBC1D22A, ZBTB47, TINCR, CCDC8, MAMLD1, BEST1, KIF21A, TIMP3, TMEM132C, ID4, NDRG4, KCNJ15, FHL2, CXCL12, BEND3, PODXL2, GCC2, WDR45B, TMEM108, PDE9A, CDH23, B3GAT1, DENND5A, PHLDA1, FOXJ2, ARL4A, RARRES2, METTL3, AIF1L, ZDHHC23, EPHA10, RNF24, ECHS1, DGKG, KIF5C, DOCK3, SS18L1, CHN2, FEV, ANK3, RAB3IP, MAP4K3, TFB2M, ENTPD7, RAB3B, NCAM1, ZNF432, BTBD3, SLC19A1, NUP58, ZNF185, BAIAP3, PMEPA1, HLA-E, PRRX2, PITPNC1, TRAP1, ODC1, SPCS3, LAMB1, THBS4, ARHGAP10, TINAGL1, GDPD1, EI24, TGFB3, ROR2, ARHGEF25, HSPB1, HIC1, MEIS2, EIF3M, SAMD12, MANSC1, DPY19L3, CYTIP, CANT1, ITIH5, SLC25A42, ANP32E, RPL29, GFOD1, DLEC1, CLTC, CMTM4, PTPN21, PDLIM5, CALM1, MRGPRF, PLAGL1, TSC22D3, FGFRL1, PRICKLE1, BICD1, GPSM1, SRPX, ZNF25, SND1, ZNF423, GASK1B, DIXDC1, PLK2, ASAP1, CMYA5, CORO2A, COL14A1, TPST1, TMEM161A, DNAH8
Column: oncotarget-08-32990-s003.xlsx-common_tcga_us_full-gene_name
Caption: found to be common for TCGA and Russian Federation data obtained in this study (**Supplementary Table 2**)

Genes (142): FOXF2, NHLH1, ITGAL, NKX6-2, POU1F1, HSF2, FOXA1, VDR, TP53, FOXJ1, FOXO3, CEBPB, EN1, RORA, FOXD3, STAT4, CDX2, SMAD3, IRF7, FOXQ1, RELA, GFI1, REPIN1, MEIS1, MYB, TBP, TFAP4, PAX6, SRF, RUNX1, ZIC1, HAND1, GATA3, CUX1, TFCP2, SOX5, POU6F1, REL, TEF, SOX9, SREBF1, NR2F2, MECOM, BACH1, NKX6-1, CRX, NKX2-5, TCF12, ZEB1, NFE2L1, CDC5L, GCM1, CEBPD, PDX1, STAT5A, ETS2, LHX3, NKX3-1, HNF4A, HSF1, TCF4, FOXI1, RREB1, GATA1, HNF1A, AR, FOXL1, PRRX2, ATF3, NF1, MYOD1, NKX2-2, NFE2, SRY, ATF1, SMAD4, FOXA2, CBFA2T2, FOXC1, ZNF384, ELF2, GATA6, TCF3, POU3F2, BACH2, PBX1, MYOG, ZBTB18, POU2F1, DDIT3, SPI1, YY1, ATF2, MEF2A, MAZ, IRF1, NKX2-1, NR1H4, FOXM1, ESR1, LMO2, ONECUT1, FOXJ2, FOXO4, EBF2, POU3F1, ZHX2, PTF1A, MSX1, NR3C1, FOXO1, TAL1, DBP, STAT6, HOXA4, SMAD1, TEAD1, NFIL3, HOXA5, KLF12, STAT3, LEF1, HLF, NR6A1, ATF4, STAT1, GTF2A1, CEBPA, PAX2, UBP1, HMGA1, ZIC3, GATA2, ZIC2, BPTF, STAT5B, FOXD1, GATA4, VSX1, PITX2, ESRRA, PAX4
Column: oncotarget-08-32990-s005.xlsx-sign_trans_down-N
Caption: downregulated genes 340 statistically significant (FDR < 0.05) enriched TF binding sites were identified (**Supplementary Table 5**)

Paper: PMC5464844 (part 2 of 3)
